Gene lists read by software from the paper's tables and supplementary files (Rummagene). Names were converted to human gene symbols, whatever the organism studied; row order is not kept.

Genes (7): CCNE1 CDC25A E2F1 GAPDH METTL3 MRPL28 MYBL2
Column: KBIE_13_2025697.nxml--Genes
Caption: [34]. GAPDH was used as an internal control. The primer sequences are shown in **Table 2**  Primers for qRT-PCRMETTL3E2F1CCNE1MYBL2CDC25Ap27p15SVIL-AS1GAPDH

Paper: PMC8973833
